Paper: PMC11136494
Source: Rummagene, which extracts columns of genes from supplementary tables. Genes are given as human symbols even where the study used another organism, and not in the table's order.

Column: elife-92511-supp1.docx-0-Gene
Genes (6): SF3A1, POLR2A, PUM1, NRDE2, ABCF1, KCNMA1
